Paper: PMC10603190
Gene lists read by software from the paper's tables and supplementary files (Rummagene). Names were converted to human gene symbols, whatever the organism studied; row order is not kept.

Column: Table5.XLSX-Supplementary_Table_5-Supplementary_Table_5_List_of_genes_that_bear_both_significant_p-DMR_and_p-DhMR
Caption: Click here for additional data file
Genes (307): ADAP1 KCTD10 CTNNA2 KRT14 ZSWIM1 TP73 ZNF423 RALGDS PRPSAP2 GNAL FUT7 ZNF43 GFRA1 RUSC1 PER3 RGS3 DCAF10 SNAI2 PDE4B RBFOX3 DGKZ SUPT5H ZNF212 CLK2 EIF4E3 PIGH LPIN3 CEP295NL NDUFA13 PPP2R5A BLCAP CDK2AP1 FSCN1 MAP3K8 DHRS3 TPPP3 MTERF1 CA8 TRPV3 ZNF154 RARG CLDN11 BANP GNA12 CHRDL2 IL17RC CBFA2T3 CTHRC1 CAMKK2 CEBPA CKMT2 HIBADH PRSS12 PRELID3B KDELR2 MYL9 ZFP28 HSBP1L1 RINT1 IGSF21 CABLES1 IL36R NQO1 UBA52 ALDH2 LRRN1 FNDC10 TMEM88 KCNA3 TPTE2 FHIP2B ARRB2 CLK1 RARA FGF14 HNRNPF CDK20 GLTPD2 PCDH10 BNIP3 S100A2 SORBS2 ANXA11 STEAP1 PCDHAC1 TJP2 APOE OSR1 SYPL2 LAPTM5 C1orf56 SUN1 CDKN2A NPTX2 DLGAP2 PPP1CA HOXD4 HHEX TRIM41 TFPI GATA3 SACK1C HIPK3 PGAP1 GDF10 APRT RETREG1 VAX1 KLF11 NIPAL3 RPL26 LRFN5 DVL3 ZDHHC17 PTK6 GP1BB ANKRD45 ZNF331 GNAS TATDN1 SLC35F1 MICU3 COPS9 EFNA1 ACTN2 GPR55 DPP9 CDK3 RBFOX1 PPP1R1B GGCX CFAP144 PCSK6 ANKRD33B FRRS1 HOXB5 CD151 SVIP HOXD3 PERM1 INA SPECC1 LMLN SH3BP4 VIPR2 SBNO2 TWIST2 H4C9 AHNAK2 KIF16B CD300LB SPAG4 SLC75A1 ARID4B IQCE GSR LRRC41 ZNF610 GNG4 NACC2 KCNN2 KCND2 CFAP53 NRG3 FGF22 PCK2 KLF5 APBA2 LONRF2 C10orf88 VWC2 SACK1A FMN2 ZNF273 MINDY4 PRCD HYAL1 SRP68 GPR35 SCRG1 DCDC2 RXRA FLT3 P2RY6 ITGA3 INPP5B RAB11FIP2 FGR PLEC KLHL21 DRC11 NTAQ1 SLITRK5 NKX6-2 CXADR TCF15 ZSCAN16 NALCN KIAA1217 C2orf81 LRRC20 NEU4 GBP2 GPR26 CR1 SECTM1 EML1 GALNTL6 WDFY4 FARP1 UNC79 MSH6 RAB12 AP4B1 GABBR2 PRKG2 TMEM178B IL20RA PAIP1 RAC1 CCDC43 MYO1F NTM MOK KCNK12 PCF11 SOX11 ARRDC1 YPEL1 ZBTB46 TCAF1 MOB2 FAT3 SLC13A3 PDLIM2 EPHB4 AKNA ABCB10 KLHL40 ZNF69 KCNIP4 GINS4 PRKAR1B CD7 MAD1L1 DOK6 ZNF671 BCAT1 CBLC PRMT5 TBX4 GLT1D1 NECTIN2 SLC24A2 LBH PSAP ARHGAP45 WDR36 CLIC3 GSDMD FAM220A CDO1 TMEM37 CAMTA1 LIME1 CADM2 SRMS PKP3 ZBTB16 SCX DRD4 GALNT17 ZDHHC11 PRDM16 NETO1 ALDH1A2 BRICD5 PAK6 FSCN2 AQP11 RAB37 ADAMTSL2 ANKS1B NELFCD NMNAT2 NKX2-5 UQCC3 SOX8 GPC1 RDH12 TIE1 COLEC12 PIK3CD CTBP2 JPH4 CHODL ENTREP2 ZNRF1 NWD2 PITPNA SPRED2 BCL2L11 SLCO2B1 SPOCK2 BBC3 ACP5 TLE2
